Paper: PMC12722193
Source: Rummagene, which extracts columns of genes from supplementary tables. Genes are given as human symbols even where the study used another organism, and not in the table's order.

Column: 11302_2025_10103_MOESM2_ESM.docx-0-Unnamed_1
Genes (11): C2, C3, C4A, C5, TLE1, TLE2, TLE3, TLE4, TLE5, TLE6, TLE7
